Paper: PMC11006815
Gene lists read by software from the paper's tables and supplementary files (Rummagene). Names were converted to human gene symbols, whatever the organism studied; row order is not kept.

Column: main.nxml-Table_1-Gene; main.nxml-Table_2-Gene; main.nxml-Table_3-Mutated_gene
Genes (6): WAS, SBDS, G6PC3, ELANE, CXCR4, HAX1
